Paper: PMC7910483
Source: Rummagene, which extracts columns of genes from supplementary tables. Genes are given as human symbols even where the study used another organism, and not in the table's order.

Column: 41398_2021_Article_1263.nxml--Gene
Caption: the adjustment for APOE ε4, we identified six independent SNPs (p < 5E−07) (Fig. **1**)  Summary statistics of candidate SNPs associated with age-of-onset of AD identified from ADSP in the analysis using all subjects adjusted for APOE ε4 and the analysis using APOE ε4 non-carriersUSH2ATACR3CDKL1NSFCST9CYLC2CAMSAP1NOTCH1SPPL2C/MAPT-AS1ARL17B (intron)ERN1
Genes (9): ERN1 CDKL1 CST9 TACR3 USH2A NSF NOTCH1 CYLC2 CAMSAP1
